Paper: PMC9992472 (part 2 of 3)
Gene lists read by software from the paper's tables and supplementary files (Rummagene). Names were converted to human gene symbols, whatever the organism studied; row order is not kept.

Column: 41467_2023_36735_MOESM11_ESM.xlsx-Figure_4c-Figure_4c; 41467_2023_36735_MOESM6_ESM.xlsx-Early_SOX11_gene_signature-Unnamed_1
Caption: of our experiments, we noted a significant overlap in both commonly down (n = **3**)  Supplementary Data 3
Genes (56): CDK5R1 ZFHX2 MYB KDM1A PDE7A FNBP1L ZSCAN2 LUC7L FAM117B FAM89B FBXO21 RAB11FIP4 CBX1 ZNF664 SESTD1 ZNF74 CEP170 TCF3 CCDC112 MAP1A GPR161 SMARCC1 RBFOX2 CAMKK2 SNN NARF CCNJ HDAC2 HMGB3 IVNS1ABP ZNF738 YTHDF2 NASP BRD3 ZC4H2 BAZ1A PHF6 LDLRAD3 ARL5B RNF44 SMARCAD1 ZNF84 TBC1D16 GPC2 PBRM1 MRAS PPM1L MEX3C MAST1 DBN1 CBX2 CCDC77 KANK2 FZD3 MDK HILPDA

Column: 41467_2023_36735_MOESM11_ESM.xlsx-Figure_4c-Unnamed_9; 41467_2023_36735_MOESM6_ESM.xlsx-Late_SOX11_gene_signature-Unnamed_1
Caption: of our experiments, we noted a significant overlap in both commonly down (n = **3**)  Supplementary Data 3
Genes (68): ELF4 SLC38A1 DPYSL4 TTC39C USP3 ACVR2B NPTN ZNF253 ATP2B4 TTF1 YWHAQ MVB12B GPT2 PYGO1 NR3C1 IGSF9 UBTD2 ATCAY DPYSL2 SMARCA4 TMT1A DPYSL5 OCIAD2 KBTBD11 NREP IDH2 CD24 CDH2 NETO2 INA SHC3 GNG4 TMEM132A NDRG1 CAMSAP1 ZNRF1 PMEL ENAH TPCN1 PRKAG1 HSPB1 ZBED4 MPST TACC2 SLC44A3 NKAIN1 ZNF48 USP49 POGK NEDD4 LAMB2 BCL11A ABHD14B GJC1 ARNT2 DCHS1 HIP1R DDX52 MAP4K4 BEND5 PHF7 B4GALNT4 DNAAF2 NEDD4L KIF3C MTMR4 EML3 ZNF697

Column: 41467_2023_36735_MOESM11_ESM.xlsx-Figure_6c-Figure_6c; 41467_2023_36735_MOESM11_ESM.xlsx-Figure_6c-Unnamed_1
Genes (23): EYA1 GATA2 PHOX2A KLF13 SOX11 MYCN HEY1 SIX3 TWIST1 TFAP2B DACH1 TBX2 HAND2 PHOX2B ISL1 GATA3 TCF3 ASCL1 ZNF536 HAND1 KLF7 SATB1 PBX3

Column: 41467_2023_36735_MOESM11_ESM.xlsx-Figure_6c-Unnamed_5; 41467_2023_36735_MOESM11_ESM.xlsx-Figure_6c-Unnamed_6
Genes (17): PRRX1 SIX4 SMAD3 IFI16 ZNF217 WWTR1 CREG1 NOTCH2 SIX1 SOX9 AEBP1 DCAF6 ID1 MAML2 ELK4 CBFB ZFP36L1

Column: 41467_2023_36735_MOESM11_ESM.xlsx-Figure_6e-Unnamed_1; 41467_2023_36735_MOESM11_ESM.xlsx-Figure_S6c-Unnamed_1; 41467_2023_36735_MOESM11_ESM.xlsx-Figure_S6c-Unnamed_8; 41467_2023_36735_MOESM11_ESM.xlsx-Figure_S6c-Unnamed_15
Genes (6): GATA3 SOX11 TBX2 PHOX2B HAND2 ISL1

Column: 41467_2023_36735_MOESM11_ESM.xlsx-Figure_S4g-Figure_S4g
Genes (29): SS18 PBRM1 SMARCD3 DPF2 ACTB DPF1 BRD7 BCL7C ARID2 SMARCB1 ACTL6A SMARCA4 SMARCA2 BCL11A SS18L1 BCL7A ARID1B SMARCC1 DPF3 BCL11B ARID1A SMARCE1 ACTL6B PHF10 BRD9 SMARCD1 SMARCD2 SMARCC2 BCL7B

Column: 41467_2023_36735_MOESM11_ESM.xlsx-Figure_S5d-Figure_S5d
Genes (7): SMARCC1 SOX11 KDM1A HDAC2 SMARCA4 MYB CBX2

Column: 41467_2023_36735_MOESM11_ESM.xlsx-Figure_S6a-Figure_S6a
Genes (38): DCAF6 KLF7 NOTCH2 CBFB ZFP36L1 MAML2 DACH1 HEY1 HAND2 ZNF217 SOX11 ID1 TBX2 SIX1 TWIST1 PRRX1 ISL1 SMAD3 SIX4 HAND1 CREG1 ELK4 ZNF536 TCF3 SATB1 WWTR1 GATA2 TFAP2B PHOX2B GATA3 SIX3 AEBP1 PBX3 SOX9 IFI16 EYA1 MYCN PHOX2A

Column: 41467_2023_36735_MOESM5_ESM.xlsx-SOX11_KD_in_IMR-32-Unnamed_7
Caption: cell phenotype, we performed global transcriptome analysis upon transient siRNA-mediated knockdown of SOX11 in IMR-3**2**  Supplementary Data 2
Genes (1740): HMCN2 NCOA1 HSP90B1 KCNG1 ZNF443 ZDHHC22 MEX3C HIPK3 IL17RD PIR KANK2 SBK1 RADIL RPL32 IRGQ PPP1R37 NEK2 ORMDL2 LTA4H PHOX2B HGFAC CYB561 PPP1R17 C20orf96 INHBE NEURL1B PRADC1 CERKL C21orf91 RGS12 PTPRO SMARCAD1 ZNF528 OGDHL KCNN1 RETREG2 HPCA RPL23 MBOAT1 APH1B ZNF708 CNR1 KLF7 RNF38 CSRP2 GMPPA CADM4 GALT SNUPN MMP16 ANO8 SLC25A39 ECE2 FBXO32 SLC24A2 LRRC4 LRRC8A MRPL14 INTS6L CBLN1 DPYSL2 HSD17B8 LAMC3 CTSL PLCXD2 RASSF2 INSRR NRSN2 PLCB1 SFRP1 SLIT2 FAH CDC25B BCL9 DYNC1I1 KIF1C CBX4 SLC25A24 AMH HECTD3 UROD SYNM RPL23A PLXNA2 LZTS2 PRR36 IAH1 ZNF292 PHLDB1 MYH10 ZFHX2 LASP1 LBH LMBR1L WNT11 CASZ1 PLOD1 PLEKHO1 YTHDF2 BSN KCNH8 LAMC1 SLC24A1 SOS1 NRP2 MYSM1 TUBB4B MVP MACROH2A2 IVNS1ABP ZSCAN9 CKS2 EEF1A1 ADAMTS5 GLUL PROSER1 ERC1 HNRNPA1L2 FOXM1 TTC39A STMN2 KDM1A KDM5D STXBP4 TTYH2 TNNT2 PRDM5 TTF1 PDIA4 AKAP9 DCHS1 ATP5MG NWD2 NREP NINL CCDC88C GREM2 SYT11 PGAP4 MAPK8 STAT5B ZNF850 RPL4 ASPNAT ALX4 RPL7 TMEM98 AKR7A2 CSK SPARC CABLES1 CRIM1 BMPER BAG2 SYNGR4 SCG2 LSM14B IKBKE DNMBP LPCAT1 SPTBN2 BDKRB2 LRFN3 BST2 TOM1L2 SPECC1 POP5 ZNF639 SH3BP4 RALGAPA2 ITGB1BP1 UQCC5 BCL2L11 INPPL1 JPT1 VSTM2A APOLD1 IGFBP3 CBLB FSTL1 RPL27 HTRA3 NAV2 MT-ND4L RPL27A RPS8 RTL6 E2F8 TP53I3 HS6ST1 LRRC20 DACT1 BRIP1 TIAM2 MORC3 PPP1R16B ETV4 FXYD5 GALNT6 CALCOCO2 PPARD INSM1 POU2F2 CHRNA3 HMCES ZNF140 ZC4H2 ZNF300 CXCR4 ZNF250 SLC25A36 DOCK10 EVL ZNF117 GPRIN1 HSPA4L SLC44A5 SMARCD2 PPID P2RX3 ZNF664 TFDP2 TUBB6 GLT1D1 ODR4 CAV1 DARS2 FGFRL1 CORO1A TSPAN6 WFIKKN2 PXMP4 ATP5F1B ZNF682 GANAB TIA1 UNC80 TSPAN9 TUBGCP5 ASCL1 DPYSL5 SOCS4 REEP5 EPHX2 PANX1 FOXO3 AOPEP RPS15A F2R PSTPIP1 BCL2L12 NOL4 UAP1L1 PCSK1N MYB GPX3 PRKX LUC7L3 BRI3BP SPAST QSOX1 UGP2 IPO8 SLC16A9 MAST1 LAMA1 NUDT11 MAN2A1 ATP11C GJC1 GIGYF1 ANKRD13A NRG1 LRCH2 HTR7 RHOBTB3 ITPRIP B4GAT1 CHRM2 ZCCHC24 PRKCA PREX1 APBB1IP GRM4 BICC1 MCRIP1 ADAMTS2 GYS1 PELI1 TMEM39B ARFGAP3 MGAT5B RPS6 RNF149 PRKG2 CACNG7 USP13 ENAH MICAL1 ARHGAP44 CIB1 AMOT PRRT1 FBLIM1 CD24 TMEM151B ZNF10 PLCG1 KIF21B IGDCC3 VANGL1 CDKN2C ZNF69 ASAH1 SEMA3B FAM53C RAI1 CXCL12 LRP12 KCNK3 MEX3A NOTCH3 ATP5MF RBFOX2 SHISA6 ECPAS CREBZF EFS MOV10 CAMK2B MAPK8IP3 POGK MRPS27 ERV3-1 NCAPD2 GSTK1 FN1 SNRNP25 HSPA12A NUP37 PSMD8 MAPK1 HSPB1 IL6ST LONP2 NSG1 CCDC71L TCF19 MMP17 PEMT SLC25A5 RXRG COL4A1 SLC25A29 PARP14 ZNF33B ATP2B2 FLRT3 GPT2 CCDC77 PDE6B B3GNT5 GRAMD4 RASL11B NEXMIF FBXO8 SLC25A12 SLC25A11 ZFAT BCAN PODXL SERPINE2 COPS7A SLC12A7 RPS19 RABEP2 KDM4B HSDL2 ADAMTS7 PABPC1 GOLT1B DIPK1A SNAPIN DTNA DPH5 RPL38 ZNF584 MPST DIS3L LMAN2L MYRIP RANGRF F3 NMNAT2 UVSSA VCP PCLO NHLH2 TRPM4 PHYHD1 SAMD11 CNTN1 ARNT2 MCCC1 CCNG2 TUBB2B JAK1 CYTH1 MAP7D1 TMSB15A CALM3 ZNF738 SNN LDLRAD3 G6PD PTHLH TFAP2A EPDR1 CARHSP1 GNG2 PRR12 SYNE2 UGDH CAVIN4 SELENON CINP NAPA ZNF180 ABTB1 TRIM13 EXO1 DDX52 MAPK3 FAM227A MYOG SSBP3 PPM1L PKNOX2 AARS1 CPED1 MAP6 ZNF711 TAX1BP1 ZFTA KCNQ3 COQ8A STAG3 TRIB2 BBIP1 TOMM7 TBCK LYN CTIF SCN3A RPS16 RNF44 CCDC167 SEMA3A CERCAM DCX H1-0 AP1S2 ZBTB17 HES6 PRKAG1 USP49 PFN1 MT-CO3 ZNF195 FZD3 MYO1B NSF RPS7 COX8A LMTK3 TRIM36 SLAMF7 CCDC150 NEDD4 SLC6A16 ST8SIA2 CDAN1 EBF3 SLC35A4 AUP1 LIN28B SCLT1 ASNS PAFAH1B3 KIT MCC PDHX RHOC CKB ZNF549 TRIM5 SLIT3 CHRNB4 RPS18 SMIM30 SOD1 YEATS2 CYC1 ZNF606 FSTL4 WBP1L CTTNBP2NL CDH23 CDH2 FGFR4 ASTN2 SCRT1 TMEM200C ZNF286A SHTN1 SYNGR2 ITSN2 RALYL DEPDC1 ETS1 SEZ6 PDE10A DDIT3 TM7SF3 PARP16 CANX LIMA1 E2F7 RPL13A HMGB3 ZNF737 NAA16 SRRM4 BAZ1A FAM107B PPP2R2B ENC1 FBRSL1 NTRK1 AFG3L2 ST6GAL2 LDLRAP1 CHCHD10 COBLL1 APBA2 ISL1 ADARB1 ZBTB42 FANCB SUMF2 CYTH2 NACAD BAG3 COL9A2 LOX GNS TAF10 ZNF780B TMIE ZNF3 COL4A2 PLS3 TDRD3 SPRYD4 MAP2 LRRC55 MAP1A PITPNC1 DTX1 CSF3R USP33 ZNF107 SPEG ZBTB7B SYT4 EPS15 NEUROD4 SLC38A9 LRP6 TET1 PGAP1 TBC1D8 ABCD2 CTDP1 FMNL3 TPMT FBLN1 CACNB3 VAMP2 HJURP SPOCK1 PLK1 CD37 RNF24 ELF4 MICA OLFML3 ATP5PB SLC6A2 TLL1 EIF4EBP2 ANXA11 YPEL2 FILIP1L DHRS2 RPL19 USP32 ZNF43 TOX RIOX2 MAP3K6 HDAC7 CDKN3 POGLUT3 MTCH2 C1orf21 PIERCE1 GPC2 HK1 DAND5 SULT1C4 TTC8 GMCL1 ZNF561 PRSS23 RAB31 GFOD1 C5orf24 LRRN2 NKAIN3 PPP1R18 HSPA9 SLC6A6 VAPA NUP160 SPG21 ASF1B GPR161 TOX3 SPA17 ZNF461 PAK3 WLS AMFR GPC1 NPTX1 PLXNA1 ADAM9 JAM2 SAG LZTS1 CD101 KDM6B ZNF493 SYNE1 SEMA6D BACH2 ZFP62 ZNF302 CHRNA1 TRIM46 ZNF74 CBX2 DKK1 ZNF397 NGLY1 ZNF232 MGP FKBP4 MAN1C1 NECAB3 FAM171A2 CNOT8 RAB11FIP4 USP9Y PPARA LAG3 ZNF48 RGS4 UBTD2 VGLL4 ACTR2 CENPA S100A4 PKIB MARCKSL1 CUTC SOX2 TYW3 CA12 BLACAT1 DDAH2 TIMP2 FRMD4A SLC44A1 MCF2L PDIA6 GBA1 PICK1 SUSD2 KDM2B HSPA5 SEZ6L RLIM PGM2L1 PHB1 UBL4A EIF2D MACF1 RNF126 CDCA3 RPLP0 FAM89B SERPINE1 PDE7A HS3ST4 MRAS RNF152 NOSTRIN ADIPOR1 SUCLG1 FGF13 MGLL ATP5MC2 CD9 CAVIN1 RNF182 SIAH1 BLVRB ZNF697 HINT2 ZNF273 TEX15 RREB1 RENBP C10orf53 CALM1 TPI1 SEMA4C TCAF1 CASP7 DEPDC7 MAGEA3 MKKS PCGF3 SYN2 ONECUT2 NPTN MVB12B ADD3 RPS27 KIF3C GRIK2 PKM MORN1 DRAXIN SH3PXD2B AIF1L FRAS1 SHC3 RPL10A FAXC ZNF253 POLB RYR3 DGKI CBX8 TMEM33 KBTBD11 C3 F2RL2 FMNL2 PBRM1 GLDC PPFIA4 LIFR HIP1R KCNK2 TCEAL1 BRCA2 JAG1 SCMH1 PLXNC1 CYFIP2 IGSF1 ZNF793 MBNL2 ADGRG1 ARHGAP36 ALDH6A1 GAL3ST4 RPL37A AMER2 UBE2D1 CEP135 PGM3 ZBED5 GALNT2 SHANK1 HNRNPA1L3 SLC50A1 NELL1 RAB26 RPS27A KIF16B SMPD3 RBMS3 IFI44L LRRN1 MLH1 KLF12 LMO4 CNTNAP2 SLC25A3 IL4R MAP7D3 TGFB1 ZNF770 ZC3H13 ELAVL3 WIPI1 PPARGC1A NR3C1 WDR86 SSBP2 RPS4X FNBP1L EHD1 DBH RABGGTB CSNK1E ZFPM2 ZNF362 MANEA SCN1B ACKR3 MRPL24 ARHGEF7 KLHL7 CACFD1 ARRDC3 INSM2 COX6B1 AK4 REXO5 HRH3 CHRFAM7A IFI44 ZNF670 VPS53 COL27A1 CSKMT MORC2 NXPE3 KLHL17 GLB1L CCNB1 STRA6 ZNF124 SLC25A13 TMEM35A CAMK2D GRM2 CHN1 MRPS7 SPATA13 TTBK1 CADPS CACNG4 SH3BP5 NICOL1 SMARCC1 VCAN ATL1 TMEM44 RPL14 SELENBP1 OTULINL MAVS EPB41 GEN1 GABBR2 TMEM256 PLXNB2 RPS29 TLE3 DBN1 MRPS18B IDH2 SEMA7A ZNF260 PUDP HMGN1 SEL1L3 QPRT CYP27C1 ZNF205 TMEM120A CKS1B CELF3 MAN1A2 ITGB8 RHBDL3 EIF2AK4 IARS1 GRIN1 EIF3K NDUFB10 PHC2 PAX5 IDH3A CYBC1 TUBA1A SAPCD2 KIRREL1 KIF26B LRFN4 COX7B IKZF4 TUBA1B CGGBP1 ARHGAP39 KCNMB4 HIPK2 OPRD1 CLTC WNK2 MATR3 CTNNB1 NEK9 TBC1D16 MCHR1 PEF1 ZSWIM4 SYT16 C8orf88 DPYSL4 STK39 MAGEA12 MT-CO2 ABCA10 KIAA1755 SYNPO2 CLIC4 HSPA8 PSMG4 OXTR CCDC40 IL17RC KIFAP3 ARNT HAND1 CHUK TBX1 PYGO1 COL12A1 ARID3B CSPG4 PHF19 PFKFB3 SCRT2 TESC P2RX6 MDK CDC14A OCIAD2 SPNS2 ZNF8 BRD1 KCNC4 KCTD15 TMEM38B RFX3 SNX9 NEK7 APEH ABHD11 ISLR2 MAGEC1 PPP2R2C ABCC9 FAM53B CYGB NMT1 SESN3 DAGLB PDZD2 ARSJ PLPP3 LGR4 DUSP1 GRIN3A SESTD1 SMARCA4 PCMTD1 PDGFC KCNH7 CHST8 DYNLRB1 CDH6 MID1IP1 SINHCAF ME1 TENT5A LRRC8D FAM43A ATP5MC1 APC2 NTN4 TSPAN14 DGKH ATP8A2 PNPO ANKRD10 ARK2C SYT17 NUBP2 CPOX SASH1 ZNF121 PRCD SEPTIN5 GTF2IRD1 CNN2 HIC2 ACTG1 RAD50 MGAT5 ARL1 HILPDA ZNF219 PLXNA4 EFR3B LRP3 MBTD1 OLFM1 BAZ2B PLXNB1 SCML1 NCK2 TP53BP1 TUBB3 CSRNP2 PLPP5 ZNF519 SALL1 ZBED4 AMOTL2 LUC7L SEMA6C MINDY2 SS18L1 KCNH4 TAF1A TUBA4A BRD3 TGFBI LTAP1 TUBG1 CCDC177 LRP5 TMEM132A PXDN PALM RPL3 RBM24 MICAL2 ZNF565 ARL5B BMP1 ARHGDIA ATCAY KIAA1549L FOXN4 DOCK7 B2M ZNF358 CRAT RNF130 KLHL24 GOT1 DONSON ATP5IF1 ASS1 L3MBTL3 PDCD4 ZBTB33 SYPL1 SEMA4B PPFIA2 AFF3 DNA2 CCDC66 IMPDH2 CANT1 PSD3 TPCN1 BEND5 ASXL3 NENF RPS3 B4GALNT4 ACE UCP2 PIGO EFR3A DYNLL2 ZMIZ1 MT-ND4 ADAMTSL1 DPF1 GPR155 RUSC2 CDH10 PLIN2 TNFRSF10B RAB11B NLN COL4A5 DNMT3A SH3BP2 ARL6IP5 RAB11FIP3 LIMS1 ZNF71 TMEM123 ARMH4 CRIP2 RASA1 GOLGA7B GPR137B CEBPZOS ABHD14B ZNF184 RPS5 BAHCC1 PLEKHA6 BCKDK IGSF9 KIAA1586 TMSB10 MT-ND1 MAP4K4 NASP FAM110A RTKN2 ATP10D ZBTB39 E4F1 CDON LGALS1 MEX3B EML6 EMP3 SDC2 CYP1A1 PUS7L GREB1 KCNJ6 NARF PLPP4 VDAC1 KIF7 CAMKMT MYCN TNRC18 MARCKS TMEM237 HDAC2 MKNK2 ZNF623 CUX2 ETNK1 PLEKHA8 PSMB5 CBX1 ST8SIA1 NEDD4L ABL1 MMP2 MFAP4 NKAIN4 M6PR CLIC1 APLNR AGRN NOC4L RPAIN TLCD3B GAP43 ZNF419 ECE1 CAPNS1 ACADVL PIK3R3 DCXR ACOT11 CHEK1 COL6A6 BRAP PREB FECH YARS1 SPATA18 GPI CD63 ANKRD13B CYFIP1 MDH1 TACC2 KIF5C RIMS3 TTC9 ZNF749 DZIP1 CTSF CDC20 TNC KLHL23 PPARGC1B ZKSCAN8 AMBP RNF150 BCL11A ADGRB1 YWHAQ SHCBP1 ABCA5 ADD2 SLC44A3 TAGLN3 USP3 TRIM69 FH TSSC4 RBBP4 TCF3 TDRP CCDC112 CLASP2 ZNRF1 ATP1B1 CCNJ ANXA2 PLD2 RPL31 SLCO5A1 MXI1 CORO6 STRADB SORBS1 PLPPR5 GCNT2 GPRC5C FUOM SLK MFNG IGF1R PDLIM7 CEP131 PTTG1 AKT1 WIZ BLM JUP LIX1 MPP3 ZDHHC9 SIRT7 KCTD12 ADAM10 GXYLT2 CDH15 CCDC28A MATN2 ZNF703 SNX1 HDGFL3 GSTM3 NT5DC2 PODN SHANK3 RAB29 TMEM106C TRIB1 RPL28 ITPR2 TSPEAR TG SGIP1 TEAD2 POLH CSRNP1 NOMO1 FBXL19 EHMT1 METAP1D CTBP2 CHMP1B CDH7 TMEM62 AKNA ISYNA1 DOCK4 RNF144A MMP15 RPS11 RPL8 CPVL ANO4 MKI67 NQO2 SOCS5 DPP3 CRTAP HES4 ADAMTS9 APBB2 HECW1 AXIN2 AQP3 RABEPK ZFP90 PMEL MT-CYB TOB1 ADAMTS4 ACVR2B B9D1 NOL4L TMEM147 E2F2 NUAK1 SNX2 PPP2R5A MGST1 ZNF704 TBL2 RPS26 GLI3 MFSD2A DNAJB1 UHRF1 KDM5B RPL11 IER2 RPL37 ZSCAN2 EML3 VGLL3 CLIP3 CDYL CALR ATP2B4 MTAP PLPPR4 LRRC4B ZNRF3 FTL TTYH3 TOX2 CLIP2 GOLGA6L9 ITPKB SLC1A2 GPSM1 GDPD1 RAC3 CDK5R1 CDK2AP1 RPS27L ATF7IP2 FBXO21 BRSK1 LY6E RERE ARSB UBE2L6 BRSK2 CEMIP LYPLA2 FLVCR1 BLOC1S1 COPZ1 ARHGEF3 WDTC1 MRPL12 TGFBR2 DUSP6 ADAMTS20 ARHGAP33 CHAT DENND3 KLF9 ZNF516 TMTC1 RALBP1 GLRA1 PHF6 FGF5 ZNF583 NCAN FYCO1 SLC25A53 ZNF608 ADCY9 ARHGEF17 IGFBP5 PRNP KDM7A PTGIR MTMR4 FAM219A KREMEN1 LIMD2 SNCG ZNF84 HPRT1 OSGEPL1 SLC38A2 AMER3 ZC2HC1A ADAM22 VAT1L CDC14B TBC1D13 FGD6 RBMS1 CASP2 TRIM71 SSTR2 DUSP7 TACC1 SOS2 CAMKK2 GTF2H3 PSMC3 NR2F2 VEGFB HAT1 KDELR1 CALHM2 IL7R PLCH2 AIFM2 ADORA1 SOX4 ODF2L NDRG3 ZMIZ2 OFD1 SLC4A7 SACS TMEM131L METTL23 HDX MIDN HHAT ST6GALNAC3 CNEP1R1 RCOR2 PHTF1 TMEM109 MCL1 ENO3 SIGMAR1 COL7A1 FGD4 ZNF33A ATP9A FGFR3 TTC39C DLGAP4 ZNF138 TBC1D30 ZIK1 SOCS2 PTPN12 TTC3 SLC39A6 INAFM2 PLAAT1 ZBTB47 HAUS6 SYT2 P2RY11 DUSP3 SNX3 BMF GPSM2 CAMSAP1 SAMD14 ARHGEF19 ATXN7L2 HOMER3 PLEKHG2 PARM1 EMC2 EHMT2 EML1 ALDOA IGFBP4 CEMIP2 RPSA EMP2 OXCT1 AURKA SARDH S100A16 C12orf75 UQCC2 FRMPD1 HDDC2 TMEM119 BTG3 EIF4B BCR UBE2Z ANKS1A ULK1 SH3GLB2 PROCA1 STC1 SERPINF1 PHF7 DLL1 UNC13A IFFO2 LNPEP SLC6A8 TMEM141 ZCCHC18 TADA3 EEF1B2 SYP UBA52 NFKB1 LIMK1 NRP1 TFAP4 APCDD1 ATP2B3 TAF12 MAPK10 HNRNPA1 PCNT SLC38A1 CHML FAM217B ZNF566 TNR PI4KB RPL15 IGSF11 SVEP1 PLEKHG4B PRKCI COX11 SHC2 GLIPR2 ZNF326 ANKRD33B GLCE DCAF6 CCDC136 LACTB PGBD2 SUV39H1 MT-CO1 STAR MYT1 FOXO3B FRMD4B PTPRK FAM117B PRC1 LAP3 CCNF SERF2 NOVA2 NDUFAF3 NFE2L2 STX5 RTN2 RASD1 TRAK2 ANXA7 CHGA SOX11 COX6B2 VANGL2 ENTPD6 CALB1 RPL5 FAM241B CILK1 TYSND1 MYO7A E2F3 SCAMP1 S100A6 SORBS2 MRPL40 ZKSCAN1 PTGFR PRRC2B PHLDB2 DUSP4 CDKN1A PLPPR3 MEX3D PTPRS CTXN1 CD5 TLCD1 ZFP69B TRAF4 GATM ZNF480 DNAAF2 SPC24 CAMK1D PTPN14 AADAT MT-ND2 PTPRU GFPT2 FBXL14 DCLK1 VASH1 HACD3 KANK4 ADAMTS10 ZMYM2 NKAIN1 NDRG1 TMT1A VWCE CTNNA2 CFL2 GRIA4 ERAP2 CALD1 RNF122 HIBADH DPYSL3 SHF NECTIN3 MSN ORC1 UBE2I COPS6 GFOD2 MAGEA4 PHAF1 PPIL1 PSMC5 ENDOD1 ELOVL1 PCK2 BCAT2 CCKAR MAX THBS3 ACAT1 PGM1 RBM33 PTPN3 CXADR RTN1 KIAA1958 SCPEP1 TCTA PSMB4 MT-ATP6 PCBD1 SLC25A35 CYB5R5 SPR PLAUR CD276 PRR11 MAP3K10 ZNF783 SPOCK3 EHD2 GAREM2 INA NDUFB1 GALNT16 NLGN3 ILF3 CBARP MRPL42 HERPUD1 TET3 PAM GATAD2A NAXE DAAM1 SMIM29 KDM4C LAMB2 CEP170 WDR1 SLC75A1 RPS12 NQO1 ADAM19 MEST ZNF605 ATAT1 FRS3 ST6GAL1 PCSK6 SDC3 PMEPA1 CGN PITX1 LPCAT2 MYOF JPH4 BTF3L4 DPYD TLCD2 FIS1 PARP10 GBE1 FSCN1 NETO2 SLC7A14 TBC1D9 SLC4A8 RPL12 CAMKK1 EBF1 SNX17 COLGALT2 GMIP GNG4

Column: 41467_2023_36735_MOESM5_ESM.xlsx-SOX11_KD_in_NGP-Unnamed_7
Caption: cell phenotype, we performed global transcriptome analysis upon transient siRNA-mediated knockdown of SOX11 in IMR-3**2**  Supplementary Data 2
Genes (1046): RNF130 STOX2 TMT1A RTL8A ENO3 ZNF737 ZNF664 SSC5D UAP1L1 CFAP44 TMEM145 BCR PCDH1 CCDC78 GAREM2 DOK6 PCSK1N MACF1 CSF3R NASP ZNF181 RTN1 LRSAM1 SLC1A2 DTX1 SNRPE CLDN18 HIP1R CNIH3 ELAVL3 FADS3 CCDC88C SPOCK2 SLC25A37 PABPC1L CLCN4 PBRM1 ST6GALNAC5 DOCK4 RNF157 ZNF253 EFNA2 TBPL1 ACADS FAM117B AUTS2 BACH2 REV3L HMGN1 ENOX1 TMEM107 RNF213 ITPR2 PGP OBSL1 RNPEPL1 PAK3 FZD3 PRDX2 GJC1 MGME1 GMCL1 LRRC4 USF3 ZCWPW1 FN3K DENND4B CTDSP1 ZCCHC17 RALBP1 ADNP APMAP CANT1 TXNRD1 PALM ACAD9 CFAP53 CDK2AP1 KDM6B CACNG7 C18orf32 FBXO9 NSG1 NFAT5 PATZ1 BCL7A DYRK2 SLC16A9 TMEM266 ALDH1B1 CSRP2 ANKRD31 B3GNT5 CEP112 GPAT3 SH3TC1 ZFAND5 ARFGEF2 CDK17 HES6 ANP32A DUSP4 PRDM8 OPRD1 RAPGEF5 ANKRD13B SCNN1D TBC1D30 PRKX LUC7L LAMB2 CRELD2 ELK3 SNF8 ST7 UBTD2 PIN4 SETBP1 ACADVL ZNF521 PISD OSBPL3 CHD9 PDE9A PPM1E TMEM256 FBXO32 GDI2 VAT1 ARK2C SMARCA4 CDC23 SERPINE2 ZNF670 TMEM129 PRPF40A CTNNA2 ENTREP3 CNTN4 EIF4EBP2 GRIA3 FBLN1 ZBTB20 CCNL2 STK40 DLGAP4 RSBN1 HAUS1 PAPOLB KANK2 PARP1 ZMIZ1 RRAS2 C4orf46 PAIP1 PPP2R2B PCDH8 USP3 TSPAN2 DNAJC12 COTL1 MGLL YTHDF2 MAP6 TIPE1 E2F2 BCL2L12 PAQR3 RNF150 KIAA1549 CERK TRAF3IP2 DYNC2H1 ZNF627 XRCC5 SEPTIN3 UBE2E3 CDS1 DNPH1 EXOSC9 PGGHG SH2B3 SH3BGRL2 ADH5 HDAC2 TBX18 KIF9 ACVR2B TUBGCP5 ARHGAP10 BCAP29 MPHOSPH10 DLG3 LIMCH1 YWHAG CDK19 UBE2G1 UGGT2 PIK3R3 ALDH18A1 RHOT2 AQP1 CRMP1 GNB1 EIF2AK1 BCL2L1 PPM1L RDH11 LBH PMEPA1 APBB2 PROX1 NFIL3 FKBP7 DCP1A GPRC5C EML3 ATP9A FNBP1L RPF1 ARGLU1 CERS5 ATP2B4 FGD4 SLC44A3 DIAPH3 DNAAF2 MARCHF6 SESTD1 HES1 CCNI ZNHIT3 ITSN2 ADD2 KCNK6 TPM2 LDLRAD3 PITPNA SORT1 PLPPR3 PTTG1IP SHC3 RNF112 HOMER3 LZIC SPG21 FAM171A2 TPP1 CCDC177 IRF3 ARHGAP26 MYCN OBI1 NAA30 ITSN1 SIPA1L2 VWCE COL27A1 KARS1 PAXX B4GALNT4 CBX2 PCLO STMN1 CAMKK2 CSE1L RECQL4 AAK1 ODC1 PMEL SLIT3 GRINA TRIB1 RCCD1 ZBED4 ZBTB7A SOCS7 MPST ACTG1 SRGAP2 DELE1 BCL11A CBLB KDM4A FGD6 MXI1 PODXL HOXC9 KCND2 ZNF75A TFR2 LAMA1 LRRC8A C1QL3 GBX2 FBXO21 GEMIN8 ZSWIM6 ANKRD18B TSPAN5 MLLT11 RRP1B SNRPB2 FAM120A CCDC7 AARS2 EEA1 RFXANK GTF3C2 TMEM51 IGF1R DCC REXO5 TENT5A PACC1 TNFRSF21 ELF4 TIMP2 CDYL SFPQ NCS1 PHYKPL MIDN INA ANKRD26 KLHL8 PYCR3 TXNDC17 BRINP1 COL1A1 CEP41 CDH2 KALRN RAD52 GRK5 SLC18A1 DXO LYRM1 DDAH2 TAFAZZIN IVNS1ABP ACTR1B NDUFAF2 AHI1 UBE2L6 NDRG4 RBFOX2 RHOBTB3 TCEAL5 NCOA1 YJEFN3 LIMS1 ARL5B DBN1 CATSPER2 REEP5 TES LRIF1 PSPH CEP170 POGK NECAB3 CACHD1 GLUL XYLT2 JPH4 FAM32A RNF24 COL4A2 FAM89B DHX16 KDM7A CCDC142 SYF2 SLC43A1 ACACB PRXL2A RRBP1 ERGIC1 LCMT1 SPAG16 TRAPPC2 PABIR2 REEP2 GDAP1L1 SLC16A1 FCSK B3GNT2 SAMD14 DNAH6 GREB1 CYBC1 ACAP1 CPED1 PNMA8A ATXN7L3B ZNF93 ZFHX2 CHCHD10 TUBA1A ZC2HC1A FGF2 ANKRD27 KBTBD11 PSD3 SLC4A7 IDS MEX3D GMIP PAQR6 SESN3 ANKS1A CHTOP SFXN4 LTBP3 RNASEH1 TUBB2B NEDD4L PGAP1 COPS9 PPM1M CXADR HNRNPA1 CCDC77 MYCL LTA4H PKP4 ADGRL3 GNG2 NDST1 TTLL7 TMSB15A CDAN1 MBD5 PHF14 RTN4 HNRNPD PTGR3 MARCKSL1 SSBP3 DYNC1I2 UBE2D1 PRAME TGIF2 TLE6 NREP NBEA MXRA7 KIAA0930 CXCR4 TBC1D16 PIK3C2B OLFML3 SMARCC1 ABHD14B ZFP90 YEATS2 CNBP SPG7 BTF3L4 SLC41A2 SYNGAP1 SH3GLB2 PUM1 ARSJ LRIG3 SLC38A2 CTNND2 LRRN1 DNASE1 LRRC58 PHF6 PHTF2 RTCB AMMECR1L RTL6 TRMT2B GNRHR MEGF9 QSOX1 KLHL23 TMEM98 FAM168B EPB41L1 SEPTIN9 ARL4C PIAS1 ST6GAL2 GXYLT1 ANPEP TOP1 IDH2 FUT2 ARNT2 SCG3 RTL8B GALT NXPH1 ARHGEF39 DENND2D MAP1S ZNF74 APRT EEF1A2 VASH2 PCBD1 SLC25A53 NME1 DPYSL4 STXBP6 ZNF92 NCOR1 ADGRB1 NKTR VPS37D LMF2 MVB12B RPS6KA2 SOX11 MAGI1 SLC39A13 NKIRAS2 NEDD4 KDM5B SNN GXYLT2 KCNG1 DPYSL5 GDPD1 THUMPD1 FHOD1 NAB1 MTCH2 TMIGD2 ENAH KIF3C NAPEPLD P2RX6 ACLY KREMEN1 ZNF48 TTF1 POLH RPS6KA6 PTH1R C1orf21 KMT2C MACO1 HMGCR ASPNAT UNC80 TMEM258 NDRG1 LPL REST GALK1 CD200 MSH5 PCDHB2 SLC25A14 ARHGEF2 STMN2 POLR1E C5orf24 NKAIN1 HSPB1 NR3C1 FAXC FAM241B PARD3B TMEM175 CORO6 TYW1B USP49 C14orf132 PDE8A ZBTB33 DPP3 TSPAN11 RSRP1 FYRD1 PPP1R14A MTMR4 SLC25A24 PRKCI ZFC3H1 ZCCHC18 SPATA18 METAP1D CLDN15 NTRK1 FASTK TPCN1 SCN3A CLMP HK2 TOX PPARA PGD HECW1 MEX3A CLIP3 MACROH2A2 POLB SLC39A6 DGKQ STAT5B RTL5 MMP15 LYRM7 TCF3 ANKRD18A FADS2 CD24 APC2 MAPK6 RETREG1 SLC38A1 IRF7 MFSD11 S100A4 BMERB1 MAPK8 RHBG DPYSL3 KIAA1549L JAG1 ZNF738 RFX2 GPR137B USP40 CAVIN4 PAK5 KLHL24 ZFTA CCDC34 TMTC1 VPS37B EPOP ZNF354A PPP1R9A GABPB2 SOS1 PDZD4 HACD3 HRH3 HSPA4L EML6 RNPC3 SBK1 LRRFIP2 DNAJC3 MSI1 AFAP1 CD58 OSBPL1A EVI5 KIDINS220 KCNQ2 LCAT FUT8 FAM227A PYGO1 SYNE1 PCOLCE NCAN PRKAG1 IGSF9 ARHGEF12 PTPRK OCIAD2 MAX SSBP1 WASF3 ACTR2 LRRFIP1 EAF1 HDGFL3 SRSF12 BBLN ST6GAL1 MRPL58 CDK5R1 OTULINL NICOL1 BCL2L11 DCPS MTMR6 OGDHL BRD3 CDR2L ITGA1 TAGLN3 MYH11 CILK1 ZNF132 RAC2 TMEM141 MEX3C BASP1 DAXX PARP3 GCK ARHGEF7 PSMA7 ACVRL1 MAP1A MAP7 GPT2 TMEM131L ZNRF1 GPR161 MRAS SCX XRN2 PGRMC1 TSPAN6 TMEM161A CCDC51 GRM1 WLS SPATS2L DMRTA2 SYNJ2 SMARCAD1 ENY2 SEPTIN10 PLEKHO1 PHC2 GPC2 AMPD2 NFIA KIF5C RET INSM2 MDK NOL4 CYB561 ASXL3 TTC3 PRRC1 RUNX2 HNRNPA1L3 DDX52 SF3A3 ACTR6 GPR85 SPIN4 KDM1A TP53BP2 DUSP12 KCNMB4 HAGHL WDR27 ZNF281 PCED1A ZBTB39 CDK8 RAB11A NFE2L3 ATCAY GIGYF1 SPPL2B PPP2R5E MAP7D3 TMEM229A PLAUR TOGARAM1 SCRT2 SYNCRIP MATN3 RIMS2 RAB11FIP4 CYFIP2 TUBG2 LAPTM4B MRPL30 HIPK2 PDE7A EOLA1 PHF7 FAM107B CADM4 RAB13 PFKFB3 DNAJC1 CGRRF1 LRRC8B MAN1C1 PHACTR3 PFDN1 WNK2 FAM222B STRAP ANKRD50 ZNF280C ST3GAL3 CELSR3 CCT2 KIF1B NETO2 NEK1 ZSCAN2 RLIM KITLG LSM2 GTF3C4 NLN RNF44 ZNF208 CDKN2C MFF CISD3 SV2A CFAP418 GFOD2 CCNJ DCX BID DCHS1 NOLC1 CD248 PNO1 ZNF260 STIM2 WDR90 CHN1 REC8 SYT15 BZW2 CEP68 STMN4 DIP2B ACE SLC26A6 KDM2B MAVS SCCPDH CACNB3 TRIM25 CNTNAP4 MAST1 DCLK1 DOCK10 EHMT1 SH3BP2 MYB CTTNBP2NL CHML ZNF462 VARS2 TTBK1 DDR1 DBH HOOK2 SPRYD4 PAPSS1 PRCD CNTLN PGM2L1 NEK9 ASPHD2 CAMSAP1 B4GALT5 RNF26 TGFB3 IVD LEPROTL1 ZNF394 SLCO5A1 RNF144A TRIM36 SYT11 RND3 CA5B ITGB8 FAM171A1 YPEL1 TACC2 F2R ABRACL SEC61A2 CLASRP NUDT11 BACH1 CASP7 ADAM10 UTP14A CTXN1 BGN HMGB3 ZNF84 UBE2R2 P3H3 ZSCAN29 ZNF431 PBX1 HILPDA RPP25L ATOSA LIX1 BAZ1A BEND5 NARF CCDC28A TTC39C ASCC3 TOX3 NELL1 COL6A2 REEP3 PTPRN ZMAT2 PLEKHH3 GNG4 HR SCPEP1 IFI6 DPYSL2 NCK2 FOSL2 MRPL20 SH3PXD2B ATP6V1G2 KAZALD1 CABLES1 ICA1 TMSB10 GTF2F2 MARCKS CSRNP2 NDUFS5 LAMP5 DBNL FOXN3 NANOS1 SLC29A1 CBX1 ZBTB16 NABP2 CFAP97 FYN SCAMP1 CHMP1B DNAJB6 HOMER1 SLC25A39 NHS SPIN1 RTF1 CCDC57 RAB27A BRSK1 LZTS1 CCNL1 ARMC9 KHDRBS1 SMAD1 ZCCHC12 BHLHE22 CCDC50 NEFM FAM53B TASOR BAHCC1 NELL2 SEC11A RREB1 CCDC112 RASEF RBSN ELL2 ZPR1 GAL3ST4 TMEM200C MAP4K4 LNPEP EBNA1BP2 FBXW8 TSC22D1 KIT ALDH4A1 SSR2 RAB11FIP2 AKR1B1 CEP135 COL26A1 CSDE1 JPT1 RPL37 CBX7 TEDC1 PTPN1 ROBO1 LARP1B PHACTR4 NFKBIZ MFSD2A KMT5A USP12 ZNF697 ATP9B ZC4H2 ST8SIA4 C1orf52 MARS1 GTF2IRD1 AP1S2 TMEM132A MAP1B PPP1R11 SRGAP1 BCAT1 NPTN TSPO DAAM1 RAD54L2 SLC16A2 MAP2K6 RTN4R KLHL25 RP9 MCL1 YWHAQ B9D1 UBE2Q2 DIP2C NSRP1 MCF2L FLCN HERC2 FNBP1 TP53I11 NTRK3 PNPLA7 CLVS1 TSHZ2 PNKP SLC2A11 CCDC33 TMEM91 PRICKLE1 INSM1 CELF4 ROBO3 SLC16A7
